Paper: PMC10542516 (part 2 of 3)
Source: Rummagene, which extracts columns of genes from supplementary tables. Genes are given as human symbols even where the study used another organism, and not in the table's order.

Column: media-1.xlsx-endometriosisFDR_0_05-symbol
Caption: showing an increase and 182 showing a decrease by day 8 of EPC treatment (**Supplementary Table 1**)
Genes (1004): AADACL4, ABCA10, ABCB8, ABCC4, ABCC9, ABI2, ABI3BP, ABL1, ABL2, ABLIM2, ABTB2, ACER3, ACKR4, ACSL1, ACTBL2, ACTR3C, ADAMTS1, ADAMTS2, ADAMTS8, ADAMTS9, ADAMTSL2, ADAMTSL5, ADAP1, ADCY1, ADCY4, ADGRB2, ADISSP, ADM2, ADPRHL1, ADRA2C, AFAP1L2, AFF3, AGAP1, AGFG2, AGPAT3, AHRR, AK5, AKAP13, ALDH3B1, ALG2, ALOX15B, ALPL, ALS2, AMIGO2, AMPD3, ANKRD13A, ANKRD13B, ANXA13, APOD, APOE, APOO, ARHGAP18, ARHGAP20, ARHGAP29, ARHGAP44, ARHGEF19, ARHGEF2, ARHGEF26, ARL3, ARL4C, ARL8B, ARMCX1, ARNT, ARSB, ASAP1, ASAP2, ASL, ASPH, ASPHD2, ASRGL1, ASTN2, ATCAY, ATF3, ATG14, ATP11C, ATP1A1, ATP2B1, ATP2B4, ATP6V0E1, ATP6V1A, ATP8A2, ATP8B1, ATP9A, ATPSCKMT, ATXN2L, ATXN7L1, AUP1, AVPR1A, AXL, B3GNT2, B4GAT1, BAHCC1, BAIAP2L1, BAX, BBC3, BBX, BCAR1, BCAR3, BCL2L1, BCOR, BEX2, BICC1, BICDL1, BIRC3, BLCAP, BLTP3A, BMAL1, BMAL2, BMF, BMPER, BMPR2, BTG1, C11orf96, C1GALT1, C1GALT1C1L, C1orf198, C1orf21, C21orf91, C4A, C4B, C6orf120, C6orf132, CABIN1, CACNB2, CACNG6, CADM1, CALB2, CAMKK1, CAND1, CAPRIN2, CARD10, CARS1, CASKIN2, CASP1, CASP9, CBFB, CBLN2, CBX5, CCDC125, CCDC14, CCDC184, CCDC85A, CCDC85C, CCN1, CCND1, CD226, CD34, CDC42SE2, CDCP1, CDH24, CDHR3, CDK5RAP2, CDK7, CDK9, CDKN1C, CEBPG, CELF2, CELSR2, CEMIP2, CEP126, CEP15, CEP78, CERS6, CES1, CETN2, CFAP221, CFAP300, CFD, CHAC1, CHAF1B, CHCHD7, CHD9, CHDH, CHI3L2, CHODL, CHPT1, CHRDL1, CHRM2, CHST10, CHST11, CHST2, CHST7, CIDEC, CILP, CISD1, CLDND1, CLEC2D, CLIP1, CLMN, CMTM4, CNIH3, CNNM2, CNR1, CNST, CNTN5, COCH, COL12A1, COL13A1, COL28A1, COL4A6, COL5A1, COQ2, COXFA4, COXFA4L2, CPEB2, CPNE2, CREB3L1, CREB3L2, CREB5, CRIM1, CRISPLD2, CROT, CRPPA, CRYAB, CSF2RB, CSRNP1, CSRP2, CST3, CTNNAL1, CTSL, CTSO, CUX1, CYB5R1, CYRIB, DAB2, DACH1, DARS2, DBI, DENND2B, DENND6A, DERL1, DGKI, DHRS7, DIAPH1, DIO2, DIPK2A, DISC1, DISP1, DKK1, DLG3, DMAC2L, DNMT3B, DOCK5, DOCK6, DOP1B, DOT1L, DPF3, DPH3, DPYSL3, DTWD2, DUSP14, DUSP6, DYNC2LI1, DYNLT3, DYRK2, EBF4, ECPAS, EDA2R, EDN1, EEF1A2, EEIG1, EFEMP1, EGR1, EGR2, EGR3, EHD3, EIF2AK3, ELOVL1, EMC3, EMC7, EMILIN2, EML4, EML6, EMP3, ENC1, ENDOD1, ENOX2, ENPEP, ENPP1, EOGT, EPB41, EPG5, EPHA2, ERCC2, ERLIN2, ETHE1, ETS1, ETV4, ETV5, EVA1A, EVA1C, EXD3, EXT1, EXTL2, F2RL1, FADS1, FAH, FAM171A1, FAM171A2, FAM171B, FAM20C, FAM3C, FAM43A, FAM53B, FARP1, FAT1, FBXL17, FBXL3, FBXO22, FBXO32, FBXO34, FBXO44, FBXO8, FBXW11, FCHSD2, FECH, FERMT2, FEZ2, FGF5, FGFR1, FGL2, FHOD3, FIG4, FKBP1A, FKBP5, FLOT2, FLVCR2, FMN2, FMNL3, FOSB, FOSL1, FOXO1, FOXQ1, FRMD4A, FRMD6, FRY, FUCA1, FUT1, FYCO1, FYN, GAB1, GAB2, GAB3, GARNL3, GAS1, GBP4, GCNT1, GDF15, GFPT2, GINM1, GLB1L2, GLI1, GLIPR1, GLUL, GNPTAB, GOT2, GPAT4, GPBAR1, GPD1L, GPER1, GPR161, GPR20, GPR3, GPR63, GPRC5B, GPSM3, GRB7, GREB1, GRSF1, GSAP, GSDMB, GSR, GSTK1, GTPBP2, HAND2, HDAC4, HDAC7, HDAC9, HEBP1, HES1, HGSNAT, HID1, HIPK3, HIVEP1, HK2, HMCN1, HMGA1, HMGA2, HRK, HS1BP3, HS6ST1, HSBP1L1, HSD11B1, HSD17B7, HTR1D, HYCC1, ICAM1, ID4, IDS, IER3, IER5, IER5L, IGF1, IGFBP1, IGFBP2, IL13RA1, IL15, IL1R1, IL24, IL27RA, IL32, IL34, IL4R, IL6, IMPA2, INPP5A, INPP5J, INSR, INSRR, IQCK, IRF2BPL, IRS2, ISCA1, ISM1, ISYNA1, ITGA2, ITGA3, ITGA7, ITPK1, ITPKC, ITPRID2, JADE3, JAGN1, JAKMIP3, KAZN, KCNA3, KCNC4, KCNJ8, KCNK6, KCNS2, KCTD12, KCTD2, KCTD21, KCTD7, KDR, KIRREL3, KISS1, KLF15, KLHDC4, KLHL13, KLHL25, KLHL36, KLHL5, KRCC1, KRT15, KRT18, KRT19, KRT8, KRTAP1-5, LAMB1, LAMP2, LAMTOR3, LANCL1, LARGE1, LDLR, LDLRAP1, LEFTY2, LEPR, LGR4, LHFPL6, LIF, LIPA, LMBR1, LMLN, LMO3, LNPK, LNX2, LONRF1, LONRF3, LOXL2, LOXL3, LOXL4, LPAR1, LRATD2, LRFN4, LRPAP1, LRRC61, LRRC73, LRRC8A, LRRC8C, LSS, LTA4H, LTBP2, LTN1, LUM, LYPD1, LYRM2, MADD, MAFF, MAMLD1, MAN1A2, MAOB, MAP2K3, MAP3K4, MAP3K7CL, MAPK10, MAPK7, MAPK8, MAPRE3, MARCHF4, MB21D2, MBNL2, MBNL3, MBOAT1, MCC, MCM3, MCM5, MCM7, MCOLN1, MCUR1, MED11, MED13L, MED15, MEDAG, MEIS1, MELTF, MEOX1, MERTK, METRN, MFGE8, MFSD2A, MGAT5, MICAL1, MIPEP, MLLT6, MMP1, MMP10, MMP12, MMP19, MMP3, MMRN1, MOB3B, MORF4L2, MRPL49, MSANTD3, MSI2, MTHFD2, MTMR1, MTR, MXRA5, MXRA7, MYCN, MYEF2, MYLK3, MYO10, MYO16, MYO18A, MYO1B, MYOCD, NAA50, NAALAD2, NAP1L5, NBPF9, NCKAP5, NCOR2, NDFIP2, NDP, NEK6, NEK7, NEO1, NEU3, NF1, NF2, NFAT5, NFE2L1, NFIC, NFIL3, NFKB1, NFKBIE, NHERF2, NHS, NID1, NIPAL2, NIPAL4, NKAIN1, NKD1, NMT2, NPR1, NPR2, NREP, NSD2, NT5C2, NT5DC1, NTM, NTRK1, NUAK1, NUDT16, NUDT9, NXPE3, OAT, OCIAD2, ODAD2, OLFML2B, OMD, ORC2, OSBPL10, OSBPL5, OSR2, OSTM1, OTUD3, P2RY1, P2RY14, P4HA3, PAFAH1B3, PAG1, PAK1, PALM2AKAP2, PAPLN, PAQR7, PARM1, PATJ, PC, PCBP1, PCBP3, PCED1B, PCK2, PCNX2, PCNX4, PCYOX1, PCYT1A, PDCD1LG2, PDCD4, PDE8A, PDGFC, PDP1, PELI1, PEMT, PER1, PFKFB3, PFN2, PHACTR2, PHGDH, PHTF2, PI4K2A, PIGH, PIK3CD, PIK3R1, PIP4K2C, PISD, PITPNA, PITPNM1, PKD1L1, PKNOX1, PLCG1, PLCL1, PLCXD2, PLEK2, PLK2, PLK3, PLPP3, PLXNA2, PLXNA4, PMAIP1, POMT2, POPDC1, POU2F2, PPFIBP2, PPIL6, PPM1H, PPM1K, PPP1CB, PPP1R11, PPP1R13B, PPP1R9B, PRAG1, PRDM4, PRDX2, PREP, PRICKLE2, PRIM2, PRIMA1, PRKAB2, PRL, PROK1, PRR5L, PRRT1, PRSS3, PSAT1, PSD, PSG1, PSG3, PSG6, PSIP1, PSTPIP2, PTCHD4, PTPN11, PTPN18, PTPN5, PTPRK, PWWP3B, PXN, PXYLP1, PYGL, PYROXD2, RAB3B, RADIL, RAI1, RAI2, RALGDS, RAMP1, RAMP3, RAP1B, RAP2A, RAPGEF1, RAPGEF3, RAPGEFL1, RARRES2, RASD1, RASGRF1, RASGRF2, RASL10B, RASSF5, RCAN2, REPIN1, RETREG1, RFLNB, RGL1, RGMB, RGS3, RGS5, RHOBTB3, RHOQ, RHOU, RHPN2, RIC1, RINL, RIOK1, RMDN2, RNASEL, RNF13, RNF152, RNF166, RNMT, ROBO3, ROCK2, ROR2, RORB, RP2, RPS6KA6, RRAD, RTKN2, RUMY1, RUNX1, RUNX2, RYR2, SACK1G, SACS, SAFB2, SALL2, SAMD10, SAMD11, SAMD12, SAT1, SAXO6, SBDS, SCAMP2, SCARA5, SCG5, SDK1, SEC62, SECTM1, SELENOK, SELENOS, SEMA4F, SEPTIN11, SEPTIN8, SERINC1, SERINC3, SERTAD4, SERTM2, SFR1, SFRP4, SGCB, SGIP1, SH2B3, SH2D2A, SH3BP5, SH3D19, SH3RF1, SHB, SHISAL1, SHMT2, SHROOM3, SIDT2, SIGLEC15, SIGMAR1, SIPA1L3, SIX2, SIX4, SLC10A3, SLC10A6, SLC14A1, SLC16A1, SLC20A2, SLC25A37, SLC2A8, SLC30A1, SLC35F2, SLC35F3, SLC35F5, SLC37A3, SLC43A2, SLC44A2, SLC45A3, SLC4A2, SLC66A3, SLC6A9, SLC7A5, SLC7A8, SLC9A7, SLCO2A1, SLCO4A1, SLFN12, SMAD1, SMAD3, SMARCC1, SMIM12, SMIM3, SMURF2, SNAI2, SNCA, SNX21, SNX25, SNX8, SOAT1, SP5, SPARCL1, SPRED1, SPRED2, SPRED3, SPRING1, SPRY2, SPRY4, SPTBN1, SPTSSA, SRBD1, SREBF1, SRGAP2, SRI, SSH1, ST3GAL1, STAR, STARD10, STAT3, STAT5B, STAT6, STK24, STON1, STX1B, STX6, STXBP5, SULF1, SYT16, SYTL4, SYTL5, TANC1, TBC1D14, TBC1D2, TBC1D23, TBL1X, TBL1XR1, TBX2, TCEAL1, TCEAL3, TCEAL4, TCF3, TCF4, TCF7L1, TCTA, TCTN1, TCTN3, TEAD4, TENM4, TENT5A, TESK1, TET3, TEX2, TEX29, TFPI, THAP8, THSD7A, TIFA, TIMP3, TIPE1, TLE2, TLE5, TLE6, TMED10, TMED8, TMEM120A, TMEM14A, TMEM150A, TMEM158, TMEM164, TMEM167A, TMEM175, TMEM198, TMEM25, TMEM268, TMEM37, TMEM43, TMEM45A, TMEM87A, TMPO, TMT1A, TMTC4, TMUB2, TMX1, TNFRSF12A, TNFRSF1B, TNFSF18, TNFSF4, TNKS2, TOMM34, TPBG, TPST1, TRIM35, TRIM59, TRIM67, TRPC4, TSC22D3, TSEN15, TSEN2, TSKU, TSPAN31, TTBK2, TTC17, TTC33, TTLL12, TTPAL, TUBA3E, TUT7, TXN, TYMP, UBXN8, ULK4, UNC119, UNC5B, USP10, USP15, USP25, USP32, USP33, USP47, USP53, UVRAG, VAMP4, VASH2, VCF2, VDR, VGLL3, VSTM4, WARS1, WASHC3, WEE1, WHRN, WNK4, WNT4, WT1, WWC2, WWP1, XYLT1, YARS1, YOD1, YPEL5, ZBTB16, ZBTB46, ZDHHC1, ZDHHC16, ZEB1, ZFP36L2, ZFP91, ZFP92, ZHX1, ZHX3, ZMAT3, ZMYM3, ZNF185, ZNF215, ZNF217, ZNF281, ZNF365, ZNF436, ZNF438, ZNF469, ZNF710, ZNF763, ZNF775, ZNF792, ZNF843, ZPLD1, ZSCAN30, ZSWIM4, ZZZ3

Column: media-1.xlsx-normalFDR_0_05-Unnamed_0; media-1.xlsx-normalFDR_0_05-gene_id
Caption: showing an increase and 182 showing a decrease by day 8 of EPC treatment (**Supplementary Table 1**)
Genes (359): AARS1, ABCC9, ABI3BP, ABL2, ACACB, ACSL1, ACTR2, ADAM19, ADAMTS1, ADAMTS5, ADCY1, ADISSP, ADM2, ADRA2C, AGFG2, AKAP13, ALDH1L2, ALDH3B1, AMIGO2, ANO6, AP3M2, APOD, ARFGEF1, ARHGAP18, ARHGEF19, ARHGEF2, ARHGEF26, ARNT, ASNS, ASPH, ATF4, ATF5, ATP11C, ATP2C1, ATP8B1, ATXN2L, AVPR1A, AXL, BAIAP2L1, BCAR3, BCL3, BICC1, BMAL2, BTBD10, C6orf120, CA9, CALB2, CARS1, CBX5, CCDC14, CCDC184, CCDC85A, CCL11, CCND1, CCSAP, CD2AP, CDC50A, CDCP1, CDK5RAP2, CDKN1C, CEBPG, CEP126, CEP170, CERS6, CFD, CHAC1, CHST10, CHST11, CHST2, CHST7, CISD1, CNNM2, CNR1, CNTN5, COL12A1, COL13A1, COL28A1, COQ2, COQ4, COXFA4L2, CPNE2, CREB3L1, CRISPLD2, CST3, CTNNAL1, CYB5R1, DACH1, DENND1B, DIAPH1, DISP1, DMAC2L, DNMBP, DOP1B, DPF3, DPP9, DROSHA, DUSP14, DUSP6, DYNC2H1, DYNLT3, EBF4, EEIG1, EGR1, EIF4EBP1, EML4, ENO1, ENOPH1, ENPP1, EPG5, EPPK1, EPRS1, ETV5, EVA1C, EXT1, EZR, FAM20C, FAM3C, FAM53B, FBLN5, FBXO32, FBXO34, FBXW11, FCHSD2, FER, FLNB, FLNC, FOSL1, FOXO1, FRMD3, FRMD4A, FUZ, GAPDH, GARS1, GAS1, GDF15, GLI1, GPR162, GPRC5B, GPT2, GREB1, GRPEL2, GSR, GTPBP2, H2BC11, H2BC21, HAND2, HDAC4, HEXIM1, HMGA1, HMGA2, HS6ST1, HSPA2, HYCC1, IARS1, IER5L, IFFO2, IKZF2, IL33, IL6, IMPA2, INHBE, INSRR, IQCK, ITPK1, ITPRID2, KCNA3, KCTD12, KCTD16, KCTD20, KCTD7, KHDRBS3, KLHL13, KLHL25, KLHL36, KLHL5, KPNB1, KRT15, KRT18, KRT19, KRT34, KRT8, LARGE1, LEFTY2, LHFPL6, LIF, LIPA, LMO3, LOX, LOXL2, LRPAP1, LYPD1, MAGIX, MAOB, MAP3K7CL, MAPK7, MARS1, MATCAP1, MCOLN1, MCUR1, MGAT2, MICAL2, MITF, MMP19, MMRN1, MTHFD2, MTMR1, MXRA5, MYO1B, NAA50, NAALAD2, NARS1, NEDD1, NEK7, NF2, NFIL3, NHS, NKAIN1, NMT2, NTM, NTRK1, NUAK1, NUDT1, NUMB, OMD, OSBPL5, PACS1, PAK1, PAPLN, PCBP3, PCED1B, PCK2, PDCD1LG2, PDCD4, PDGFC, PDK1, PDP1, PER1, PFKP, PFN2, PGM3, PHGDH, PHTF2, PIK3R1, PIMREG, PITPNM1, PKM, PLXNA4, POMT2, POU2F2, PPM1K, PRDX6, PRIMA1, PRKACB, PSAT1, PSD, PSTPIP2, PTPRB, PTPRK, PVR, PWWP3B, PXN, RAB3B, RAI2, RAMP1, RASA1, RASL10B, RBM20, RFX2, RGMB, RGS3, RIC1, RILPL2, RIN3, RNF167, RORB, RPS6KA6, RYR2, SACS, SAFB2, SARS1, SARS2, SCAMP1, SDK1, SEC24B, SEMA5A, SEMA7A, SERPINB7, SERTM2, SH2D2A, SHB, SHMT2, SIK2, SIPA1L3, SIX2, SLC14A1, SLC1A5, SLC2A3, SLC2A8, SLC43A2, SLC6A9, SLC7A1, SLC7A5, SLC7A8, SLC9A7, SMURF2, SNCA, SOCS5, SPRED2, SPRY2, SRGAP2, SSTR1, STK39, STON1, SYT7, SYTL4, SYTL5, TAGLN2, TARS1, TBC1D23, TBL1X, TCEA1, TCEAL3, TCEAL4, TCTA, TEX10, THAP8, THSD7A, TLE2, TMEM150A, TMEM158, TMEM37, TNFSF4, TPBG, TPST1, TRIB3, TRMT112, TSC22D3, TSEN15, TUBA1C, TUBB, UNC5B, USP10, USP32, USP47, WARS1, WBP1, WNK4, WNT7B, WWC2, XPO6, XPOT, YARS1, ZBTB16, ZCCHC8, ZFP91, ZFP92, ZNF281, ZNF703, ZPLD1

Column: media-1.xlsx-normalFDR_0_05-symbol
Caption: showing an increase and 182 showing a decrease by day 8 of EPC treatment (**Supplementary Table 1**)
Genes (356): AARS1, ABCC9, ABI3BP, ABL2, ACACB, ACSL1, ACTR2, ADAM19, ADAMTS1, ADAMTS5, ADCY1, ADISSP, ADM2, ADRA2C, AGFG2, AKAP13, ALDH1L2, ALDH3B1, AMIGO2, ANO6, AP3M2, APOD, ARFGEF1, ARHGAP18, ARHGEF19, ARHGEF2, ARHGEF26, ARNT, ASNS, ASPH, ATF4, ATF5, ATP11C, ATP2C1, ATP8B1, ATXN2L, AVPR1A, AXL, BAIAP2L1, BCAR3, BCL3, BICC1, BMAL2, BTBD10, C6orf120, CA9, CALB2, CARS1, CBX5, CCDC14, CCDC184, CCDC85A, CCL11, CCND1, CCSAP, CD2AP, CDC50A, CDCP1, CDK5RAP2, CDKN1C, CEBPG, CEP126, CEP170, CERS6, CFD, CHAC1, CHST10, CHST11, CHST2, CHST7, CISD1, CNNM2, CNR1, CNTN5, COL12A1, COL13A1, COL28A1, COQ2, COQ4, COXFA4L2, CPNE2, CREB3L1, CRISPLD2, CST3, CTNNAL1, CYB5R1, DACH1, DENND1B, DIAPH1, DISP1, DMAC2L, DNMBP, DOP1B, DPF3, DPP9, DROSHA, DUSP14, DUSP6, DYNC2H1, DYNLT3, EBF4, EEIG1, EGR1, EIF4EBP1, EML4, ENO1, ENOPH1, ENPP1, EPG5, EPPK1, EPRS1, ETV5, EVA1C, EXT1, EZR, FAM20C, FAM3C, FAM53B, FBLN5, FBXO32, FBXO34, FBXW11, FCHSD2, FER, FLNB, FLNC, FOSL1, FOXO1, FRMD3, FRMD4A, FUZ, GAPDH, GAS1, GDF15, GLI1, GPR162, GPRC5B, GPT2, GREB1, GRPEL2, GSR, GTPBP2, H2BC11, H2BC21, HAND2, HDAC4, HEXIM1, HMGA1, HMGA2, HS6ST1, HSPA2, HYCC1, IARS1, IER5L, IFFO2, IKZF2, IL33, IL6, IMPA2, INHBE, INSRR, IQCK, ITPK1, ITPRID2, KCNA3, KCTD12, KCTD16, KCTD20, KCTD7, KHDRBS3, KLHL13, KLHL25, KLHL36, KLHL5, KPNB1, KRT15, KRT18, KRT19, KRT34, KRT8, LARGE1, LEFTY2, LHFPL6, LIF, LIPA, LMO3, LOX, LOXL2, LRPAP1, LYPD1, MAGIX, MAOB, MAP3K7CL, MAPK7, MATCAP1, MCOLN1, MCUR1, MGAT2, MICAL2, MITF, MMP19, MMRN1, MTHFD2, MTMR1, MXRA5, MYO1B, NAA50, NAALAD2, NARS1, NEDD1, NEK7, NF2, NFIL3, NHS, NKAIN1, NMT2, NTM, NTRK1, NUAK1, NUDT1, NUMB, OMD, OSBPL5, PACS1, PAK1, PAPLN, PCBP3, PCED1B, PCK2, PDCD1LG2, PDCD4, PDGFC, PDK1, PDP1, PER1, PFKP, PFN2, PGM3, PHGDH, PHTF2, PIK3R1, PIMREG, PITPNM1, PKM, PLXNA4, POMT2, POU2F2, PPM1K, PRDX6, PRIMA1, PRKACB, PSAT1, PSD, PSTPIP2, PTPRB, PTPRK, PVR, PWWP3B, PXN, RAB3B, RAI2, RAMP1, RASA1, RASL10B, RBM20, RFX2, RGMB, RGS3, RIC1, RILPL2, RIN3, RNF167, RORB, RPS6KA6, RYR2, SACS, SAFB2, SARS2, SCAMP1, SDK1, SEC24B, SEMA5A, SEMA7A, SERPINB7, SERTM2, SH2D2A, SHB, SHMT2, SIK2, SIPA1L3, SIX2, SLC14A1, SLC1A5, SLC2A3, SLC2A8, SLC43A2, SLC6A9, SLC7A1, SLC7A5, SLC7A8, SLC9A7, SMURF2, SNCA, SOCS5, SPRED2, SPRY2, SRGAP2, SSTR1, STK39, STON1, SYT7, SYTL4, SYTL5, TAGLN2, TARS1, TBC1D23, TBL1X, TCEA1, TCEAL3, TCEAL4, TCTA, TEX10, THAP8, THSD7A, TLE2, TMEM150A, TMEM158, TMEM37, TNFSF4, TPBG, TPST1, TRIB3, TRMT112, TSC22D3, TSEN15, TUBA1C, TUBB, UNC5B, USP10, USP32, USP47, WARS1, WBP1, WNK4, WNT7B, WWC2, XPO6, XPOT, YARS1, ZBTB16, ZCCHC8, ZFP91, ZFP92, ZNF281, ZNF703, ZPLD1

Column: media-1.xlsx-Day8_Conserved_vs_Unique-Endo_Up_1_4
Caption: showing an increase and 182 showing a decrease by day 8 of EPC treatment (**Supplementary Table 1**)
Genes (430): AADACL4, ABCB8, ABCC9, ABI3BP, ABL1, ABLIM2, ABTB2, ACER3, ACSL1, ADAMTS1, ADAMTS2, ADAMTS8, ADAMTS9, ADAMTSL5, ADAP1, ADCY1, ADISSP, ADPRHL1, ADRA2C, AGFG2, AKAP13, ALDH3B1, ALOX15B, ANKRD13B, ANXA13, APOD, APOE, APOO, ARHGAP20, ARHGEF19, ARHGEF26, ARMCX1, ARSB, ASL, ATP2B4, ATP6V0E1, ATP8A2, ATPSCKMT, AVPR1A, B3GNT2, B4GAT1, BLCAP, BMAL1, BMPER, BTG1, C11orf96, C1GALT1, C1GALT1C1L, C1orf21, CACNB2, CAMKK1, CASP9, CCDC184, CCDC85A, CD226, CDC42SE2, CDKN1C, CELF2, CEP126, CEP15, CERS6, CES1, CETN2, CFAP221, CFAP300, CFD, CHCHD7, CHD9, CHI3L2, CHPT1, CHRDL1, CHST10, CHST11, CHST2, CHST7, CIDEC, CILP, CLDND1, CLEC2D, CLMN, CNR1, COL28A1, COL4A6, COL5A1, COQ2, COXFA4, CREB3L2, CRISPLD2, CRPPA, CRYAB, CST3, CTSL, CTSO, CUX1, CYB5R1, DBI, DERL1, DIPK2A, DISP1, DKK1, DMAC2L, DPH3, DYNC2LI1, EBF4, EEIG1, EFEMP1, EIF2AK3, ELOVL1, EMC3, EMILIN2, EML6, EMP3, ENDOD1, ENOX2, ENPEP, ENPP1, EOGT, ERLIN2, EVA1C, EXTL2, FADS1, FAH, FAM171A2, FAM53B, FBXL3, FBXO32, FBXO8, FERMT2, FIG4, FKBP1A, FKBP5, FLVCR2, FOXO1, FYN, GAB2, GAB3, GARNL3, GAS1, GCNT1, GFPT2, GLB1L2, GLIPR1, GLUL, GPBAR1, GPD1L, GPR161, GPR20, GPRC5B, GREB1, GSTK1, HAND2, HDAC4, HIPK3, HS1BP3, HSD11B1, HSD17B7, ID4, IGF1, IGFBP1, IGFBP2, IL15, IL1R1, IMPA2, INPP5A, INSR, INSRR, IQCK, IRS2, ISCA1, ITPK1, ITPKC, JADE3, JAGN1, KCNC4, KCNJ8, KCNK6, KCNS2, KCTD12, KCTD21, KCTD7, KDR, KLF15, KLHL13, KLHL25, LAMB1, LARGE1, LDLR, LEFTY2, LGR4, LHFPL6, LIPA, LMLN, LMO3, LNPK, LONRF1, LONRF3, LOXL3, LPAR1, LRFN4, LRPAP1, LRRC73, LRRC8A, LSS, LTN1, LUM, LYRM2, MAMLD1, MAOB, MAP3K4, MAPK10, MAPK7, MAPRE3, MBNL2, MCC, MCOLN1, MCUR1, MED11, MED13L, MEDAG, MEIS1, MELTF, MERTK, METRN, MFGE8, MFSD2A, MICAL1, MMP19, MMRN1, MOB3B, MORF4L2, MTR, MXRA7, MYLK3, MYO16, MYOCD, NAALAD2, NAP1L5, NDP, NFE2L1, NFIL3, NID1, NIPAL2, NKAIN1, NKD1, NPR1, NTRK1, NUDT9, NXPE3, OAT, OLFML2B, OMD, OSBPL10, OSBPL5, OSR2, OSTM1, P2RY1, P2RY14, P4HA3, PAPLN, PARM1, PC, PCBP3, PCYOX1, PDCD4, PDE8A, PEMT, PER1, PIGH, PIK3R1, PISD, PITPNM1, PLCL1, PLPP3, PLXNA2, PLXNA4, POMT2, POPDC1, PPIL6, PPM1H, PPM1K, PPP1CB, PRDM4, PREP, PRICKLE2, PRIMA1, PRKAB2, PRL, PROK1, PSD, PTPN11, PTPN18, PTPN5, PWWP3B, PXYLP1, PYGL, RADIL, RAI2, RAMP1, RAMP3, RAP1B, RAP2A, RASD1, RASL10B, RETREG1, RHOQ, RHOU, RIOK1, RMDN2, RNASEL, RNF13, RNF152, ROCK2, ROR2, RORB, RP2, RYR2, SAFB2, SAMD11, SAT1, SAXO6, SCARA5, SDK1, SEC62, SELENOK, SERINC1, SERTM2, SFR1, SGCB, SH2D2A, SH3BP5, SH3D19, SHISAL1, SIGMAR1, SIX2, SLC10A3, SLC10A6, SLC16A1, SLC2A8, SLC30A1, SLC37A3, SLC43A2, SLC44A2, SLC4A2, SLC66A3, SLC7A8, SMIM3, SNAI2, SNCA, SNX21, SOAT1, SP5, SPARCL1, SPTBN1, SPTSSA, SRBD1, SREBF1, SRI, ST3GAL1, STAR, STAT3, STAT5B, STON1, SYTL4, TBL1X, TBX2, TCEAL1, TCEAL3, TCEAL4, TCTA, TCTN1, TCTN3, TENT5A, TEX2, TFPI, THAP8, THSD7A, TIMP3, TLE2, TLE5, TLE6, TMED8, TMEM120A, TMEM14A, TMEM150A, TMEM167A, TMEM175, TMEM198, TMEM268, TMEM37, TMEM43, TMEM45A, TMEM87A, TMT1A, TMTC4, TMX1, TNFRSF1B, TPST1, TRIM35, TRIM67, TRPC4, TSC22D3, TSEN2, TSKU, TTLL12, TTPAL, TUBA3E, TUT7, TXN, TYMP, UBXN8, ULK4, USP15, USP25, UVRAG, VCF2, VGLL3, WASHC3, WHRN, WNT4, WT1, XYLT1, ZBTB16, ZDHHC1, ZDHHC16, ZEB1, ZFP92, ZHX1, ZHX3, ZNF438, ZNF843

Column: media-1.xlsx-Day8_Conserved_vs_Unique-Normal_Up_1_4
Caption: showing an increase and 182 showing a decrease by day 8 of EPC treatment (**Supplementary Table 1**)
Genes (138): ABCC9, ABI3BP, ACACB, ACSL1, ADAMTS1, ADAMTS5, ADCY1, ADISSP, ADRA2C, AGFG2, AKAP13, ALDH3B1, APOD, ARHGEF19, ARHGEF26, AVPR1A, CCDC184, CCDC85A, CDKN1C, CEP126, CERS6, CFD, CHST10, CHST11, CHST2, CHST7, CNR1, COL28A1, COQ2, COQ4, CRISPLD2, CST3, CYB5R1, DISP1, DMAC2L, DYNC2H1, EBF4, EEIG1, ENPP1, EVA1C, FAM3C, FAM53B, FBLN5, FBXO32, FOXO1, FRMD3, FUZ, GAS1, GPR162, GPRC5B, GREB1, GSR, H2BC11, H2BC21, HAND2, HDAC4, HEXIM1, HS6ST1, HSPA2, IKZF2, IMPA2, INSRR, IQCK, ITPK1, KCTD12, KCTD7, KLHL13, KLHL25, LARGE1, LEFTY2, LHFPL6, LIPA, LMO3, LRPAP1, MAGIX, MAOB, MAPK7, MATCAP1, MCOLN1, MCUR1, MGAT2, MITF, MMP19, MMRN1, NAALAD2, NFIL3, NKAIN1, NTRK1, OMD, OSBPL5, PAPLN, PCBP3, PDCD4, PER1, PIK3R1, PITPNM1, PLXNA4, POMT2, PPM1K, PRIMA1, PSD, PWWP3B, RAI2, RAMP1, RASL10B, RBM20, RILPL2, RNF167, RORB, RYR2, SAFB2, SARS2, SDK1, SEMA5A, SERTM2, SH2D2A, SIK2, SIX2, SLC2A8, SLC43A2, SLC7A8, SNCA, STON1, SYTL4, TBL1X, TCEAL3, TCEAL4, TCTA, THAP8, THSD7A, TLE2, TMEM150A, TMEM37, TPST1, TSC22D3, WBP1, ZBTB16, ZFP92

Column: media-1.xlsx-Day8_Conserved_vs_Unique-Endo_Dn_0_4
Caption: showing an increase and 182 showing a decrease by day 8 of EPC treatment (**Supplementary Table 1**)
Genes (374): ABCA10, ABCC4, ABL2, ACKR4, ACTBL2, ACTR3C, ADAMTSL2, ADCY4, ADGRB2, ADM2, AFAP1L2, AFF3, AHRR, AK5, ALPL, AMIGO2, AMPD3, ARHGAP18, ARHGAP29, ARHGEF2, ARL4C, ASPHD2, ASRGL1, ASTN2, ATCAY, ATF3, ATP2B1, ATP8B1, ATP9A, ATXN7L1, BAHCC1, BAIAP2L1, BBC3, BCOR, BEX2, BICDL1, BIRC3, BLTP3A, BMAL2, BMF, C1orf198, C4A, C4B, C6orf132, CACNG6, CADM1, CALB2, CARD10, CARS1, CASP1, CBLN2, CCDC125, CCDC14, CCDC85C, CCN1, CCND1, CD34, CDCP1, CDH24, CDHR3, CEBPG, CELSR2, CEMIP2, CHAC1, CHAF1B, CHDH, CHODL, CHRM2, CISD1, CMTM4, CNIH3, CNNM2, CNTN5, COCH, COL12A1, COL13A1, COXFA4L2, CPEB2, CPNE2, CREB3L1, CREB5, CRIM1, CROT, CSF2RB, CSRNP1, CSRP2, CYRIB, DACH1, DENND2B, DGKI, DIO2, DISC1, DNMT3B, DOCK5, DOCK6, DOP1B, DPF3, DPYSL3, DTWD2, DUSP14, DUSP6, DYRK2, EDN1, EEF1A2, EGR1, EGR2, EGR3, EHD3, ENC1, EPB41, EPHA2, ERCC2, ETHE1, ETV4, ETV5, EVA1A, F2RL1, FAM171A1, FAM171B, FAM20C, FAM43A, FARP1, FAT1, FGF5, FGFR1, FGL2, FHOD3, FMN2, FMNL3, FOSB, FOSL1, FOXQ1, FRMD4A, FRMD6, FRY, FUCA1, GBP4, GDF15, GLI1, GPER1, GPR3, GPR63, GPSM3, GRB7, GSAP, GSDMB, HDAC9, HES1, HID1, HIVEP1, HK2, HMCN1, HMGA1, HMGA2, HRK, HSBP1L1, HTR1D, ICAM1, IER3, IER5L, IL13RA1, IL24, IL27RA, IL32, IL34, IL4R, IL6, INPP5J, IRF2BPL, ISM1, ISYNA1, ITGA2, ITGA3, ITGA7, ITPRID2, KAZN, KCNA3, KIRREL3, KISS1, KLHL5, KRT15, KRT18, KRT19, KRT8, KRTAP1-5, LEPR, LIF, LOXL2, LOXL4, LRATD2, LRRC61, LRRC8C, LTBP2, LYPD1, MAFF, MAP3K7CL, MARCHF4, MB21D2, MBNL3, MBOAT1, MCM5, MCM7, MEOX1, MGAT5, MIPEP, MMP1, MMP10, MMP12, MMP3, MSI2, MTHFD2, MXRA5, MYCN, MYEF2, MYO10, MYO1B, NCKAP5, NCOR2, NEK6, NEK7, NEO1, NEU3, NFKBIE, NHERF2, NHS, NIPAL4, NMT2, NREP, NSD2, NT5DC1, NTM, NUAK1, OCIAD2, ODAD2, OTUD3, PAFAH1B3, PAG1, PAK1, PALM2AKAP2, PATJ, PCED1B, PCK2, PCNX2, PDCD1LG2, PDGFC, PELI1, PFKFB3, PHACTR2, PHGDH, PHTF2, PIK3CD, PKD1L1, PLCXD2, PLEK2, PLK2, PLK3, PMAIP1, POU2F2, PPFIBP2, PRAG1, PRR5L, PRRT1, PRSS3, PSAT1, PSG1, PSG3, PSG6, PSIP1, PSTPIP2, PTCHD4, PTPRK, PXN, PYROXD2, RAB3B, RAPGEF3, RAPGEFL1, RARRES2, RASGRF1, RASGRF2, RASSF5, RCAN2, RFLNB, RGL1, RGMB, RGS3, RGS5, RHOBTB3, RHPN2, RINL, ROBO3, RPS6KA6, RRAD, RTKN2, RUMY1, RUNX1, RUNX2, SACK1G, SACS, SALL2, SAMD10, SAMD12, SCG5, SECTM1, SEMA4F, SEPTIN11, SERTAD4, SFRP4, SGIP1, SH2B3, SH3RF1, SHMT2, SHROOM3, SIGLEC15, SIX4, SLC14A1, SLC20A2, SLC35F2, SLC35F3, SLC45A3, SLC6A9, SLC7A5, SLC9A7, SLCO2A1, SLCO4A1, SMAD1, SMAD3, SMURF2, SPRED2, SPRED3, SPRY2, SPRY4, STARD10, STX1B, STX6, STXBP5, SULF1, SYT16, SYTL5, TCF4, TEAD4, TENM4, TEX29, TIFA, TMEM158, TMEM164, TMEM25, TMPO, TNFRSF12A, TNFSF18, TNFSF4, TPBG, TRIM59, UNC5B, USP53, VAMP4, VASH2, VDR, VSTM4, WARS1, WEE1, WNK4, WWC2, YARS1, ZFP36L2, ZNF185, ZNF215, ZNF217, ZNF281, ZNF365, ZNF469, ZNF775, ZNF792, ZPLD1, ZSWIM4
